Paper: PMC11754966
Source: Rummagene, which extracts columns of genes from supplementary tables. Genes are given as human symbols even where the study used another organism, and not in the table's order.

Column: Table1.xlsx-Sheet1-Genes_related_to_congenital_structural_heart_diseases
Genes (132): ABL1, ACTA2, ACTB, ACTC1, ACTG1, ACVR1, ACVR2B, ADAMTS10, ADAMTS17, AFF4, ALMS1, AMMECR1, ARHGAP31, ARID1A, ARID1B, B3GAT3, BCOR, BMPR2, BRAF, C2CD3, CASZ1, CBL, CDK13, CDK9, CDKN1C, CFAP53, CHD4, CHD7, CHRM2, CREBBP, CRELD1, CTC1, DHCR7, DLL4, DNAH5, DOCK6, EFTUD2, EHMT1, EIF2AK4, ELN, ENG, EOGT, EP300, EVC, EVC2, FKTN, FLNA, FLT4, FOXC1, FOXF1, FOXH1, FOXP1, GATA4, GATA5, GATA6, GDF1, GJA1, GJA5, GPC3, HAND1, HAND2, HDAC8, HNRNPK, HOXA1, HRAS, JAG1, KDM6A, KMT2D, KRAS, KYNU, LEFTY2, LZTR1, MAP2K1, MAP2K2, MED12, MED13L, MEGF8, MEIS2, MMP21, MYCN, MYH6, MYO18B, MYRF, NAA15, NEXN, NF1, NIPBL, NKX2-5, NKX2-6, NODAL, NONO, NOTCH1, NOTCH2, NR2F2, NRAS, NSD1, PITX2, PKD1L1, PLD1, PPP1CB, PRDM6, PRKD1, PTPN11, PUF60, RAB23, RAF1, RBM10, RECQL4, RERE, RIT1, SALL4, SHOC2, SMAD6, SMARCB1, SMC1A, SMC3, SOS1, SOS2, STAG2, STRA6, TAB2, TBX1, TBX20, TBX5, TFAP2B, TGDS, TLL1, TMEM94, TWIST1, ZEB2, ZFPM2, ZIC3
